Paper: PMC12068304 (part 1 of 2)
Source: Rummagene, which extracts columns of genes from supplementary tables. Genes are given as human symbols even where the study used another organism, and not in the table's order.

Column: thnov15p5572s2.xlsx-Table_S1-Supplementary_Table_1_Univariate_Cox_regression_analysis_for_screening_prognostic_genes_in_TCGA
Genes (2423): A1BG, A3GALT2, AARSD1, ABAT, ABCA2, ABCB6, ABCC5, ABCD1, ABHD14B, ABHD4, ABI3, ABTB1, ABTB3, ACAP3, ACAT2, ACBD6, ACOT7, ACOX1, ACOX2, ACP3, ACP4, ACRBP, ACSBG2, ACTC1, ACTL6B, ACYP1, ADA, ADAM11, ADAM12, ADAM8, ADAMTS10, ADAMTS12, ADAMTS13, ADAMTS14, ADAMTS2, ADAMTS7, ADAMTSL2, ADAP1, ADAP2, ADCK5, ADCY4, ADGRB1, ADH5, ADORA1, ADORA2A, ADPRHL1, ADRA1D, AEBP1, AFF3, AFP, AGA, AGAP2, AGAP3, AGAP4, AGAP6, AGAP9, AGER, AGL, AGPAT2, AHRR, AHSG, AIF1, AIFM2, AJM1, AK4, AK5, AKAP17A, AKAP19, AKAP3, AKAP7, AKAP8L, AKR1C1, AKR1C3, ALDH1A1, ALDH1A2, ALDH2, ALDH6A1, ALDH7A1, ALDOA, ALG5, ALKBH6, ALOX15B, ALS2CL, ALX4, ALYREF, AMBN, AMER2, AMER3, AMH, AMHR2, AMIGO2, AMIGO3, AMPD2, AMZ1, ANAPC2, ANGPT2, ANGPT4, ANGPTL1, ANGPTL2, ANKHD1, ANKLE1, ANKMY1, ANKRD10, ANKRD13B, ANKRD13D, ANKRD22, ANKRD23, ANKRD30A, ANKRD34A, ANKRD39, ANKRD63, ANKRD7, ANKS3, ANKZF1, ANLN, ANO4, ANO7, ANO8, ANP32B, ANPEP, ANTXR1, ANXA3, ANXA4, AOX1, AP1S1, AP1S2, AP4B1, AP4M1, AP5B1, AP5Z1, APBB3, APLN, APLNR, APLP1, APOC1, APOE, APOF, ARAP3, ARF5, ARFGAP1, ARG2, ARGLU1, ARHGAP11A, ARHGAP33, ARHGAP39, ARHGAP4, ARHGAP45, ARHGAP9, ARHGDIG, ARHGEF1, ARHGEF15, ARHGEF16, ARHGEF39, ARIH2, ARL16, ARL6IP4, ARL8A, ARPC1B, ARPC5L, ARR3, ARRB2, ARSF, ARSI, ARVCF, ASAH2B, ASB6, ASCL5, ASF1B, ASGR1, ASIC2, ASIC3, ASIC4, ASNS, ASPA, ASPM, ASPN, ATAD3B, ATG16L2, ATG4B, ATG4D, ATG9B, ATOSB, ATP1A2, ATP1A3, ATP2B2, ATP5MF, ATP6V0E2, ATP6V1C2, ATP6V1F, ATP8B1, ATP8B3, ATXN7L2, AUNIP, AURKA, AURKB, AURKC, AVIL, AXIN1, AZGP1, AZIN2, B3GALT2, B3GLCT, B3GNT4, B4GALNT4, BACC1, BAIAP2L1, BANF1, BAP1, BARHL1, BARX1, BATF3, BCAS1, BCL2L14, BCS1L, BEGAIN, BGLAP, BGN, BICDL1, BICRA, BIRC5, BIRC7, BKGD, BLM, BMP6, BMPER, BOD1, BOK, BOLA1, BPGM, BRD3OS, BRF1, BRICD5, BRME1, BRS3, BRSK1, BSN, BST1, BTBD17, BTBD19, BTG2, BTNL9, BUB1, BUB1B, BUD23, BUD31, C10orf90, C11orf52, C17orf67, C1QA, C1QB, C1QC, C1QL3, C1QTNF12, C1QTNF6, C1orf115, C1orf159, C1orf162, C1orf174, C1orf216, C1orf35, C1orf52, C2, C20orf141, C20orf203, C20orf204, C21orf58, C2CD4C, C2orf92, C3AR1, C3orf85, C5AR1, C5AR2, C5orf46, C6orf132, C6orf136, C7, C8G, C8orf76, C9orf152, C9orf153, CA14, CA2, CABLES1, CABLES2, CABYR, CACNB3, CACNG1, CACNG4, CACNG8, CADPS, CALCB, CALML5, CALML6, CALY, CAMK2N1, CAMK2N2, CAMLG, CAPN10, CAPN11, CAPN12, CAPN15, CARD19, CARD9, CARMIL2, CARMIL3, CASKIN1, CATSPER2, CATSPER3, CATSPERH, CATSPERQ, CBARP, CBLN3, CBX2, CBX3, CC2D1A, CCBE1, CCDC116, CCDC122, CCDC127, CCDC150, CCDC166, CCDC178, CCDC18, CCDC180, CCDC184, CCDC188, CCDC194, CCDC25, CCDC28B, CCDC50, CCDC60, CCDC66, CCDC78, CCDC85B, CCER2, CCL17, CCL24, CCL25, CCL27, CCM2, CCM2L, CCNA1, CCNA2, CCNB1, CCNB2, CCNE1, CCNE2, CCNG1, CCNL2, CD1D, CD300A, CD300C, CD300LF, CD33, CD38, CD68, CD72, CDA, CDC20, CDC25B, CDC25C, CDC26, CDC37, CDC42EP5, CDC45, CDCA2, CDCA3, CDCA4, CDCA5, CDCA8, CDCP2, CDH20, CDH24, CDHR2, CDK1, CDK16, CDK18, CDK3, CDK5, CDK5R2, CDK5RAP1, CDK5RAP3, CDK6, CDK9, CDKL3, CDKN2B, CDKN2C, CDKN2D, CDKN3, CDNF, CDON, CDR2L, CDSN, CDT1, CDX1, CELF2, CELF4, CELSR3, CENATAC, CENPA, CENPE, CENPF, CENPI, CENPK, CENPP, CENPT, CENPU, CENPW, CEP131, CEP164, CEP170B, CEP43, CEP55, CEP89, CEP95, CERKL, CFAP119, CFAP68, CFAP74, CFHR2, CFL1, CHAF1B, CHD5, CHKB, CHRDL1, CHRM1, CHRNA10, CHRNA2, CHRNB2, CHST1, CHST13, CHTF18, CHTOP, CILP2, CIMAP1B, CIMAP3, CIMIP2A, CIT, CKAP2L, CKM, CKMT2, CKS1B, CKS2, CLASRP, CLBA1, CLCN2, CLDN15, CLDN9, CLEC11A, CLEC14A, CLEC4A, CLEC4F, CLEC5A, CLEC7A, CLIP2, CLK2, CLN5, CLSPN, CMC1, CMKLR1, CMPK2, CMTM3, CNGA3, CNIH2, CNIH3, CNIH4, CNPY4, COA5, COG6, COL10A1, COL11A1, COL11A2, COL16A1, COL18A1, COL1A1, COL1A2, COL3A1, COL4A6, COL5A1, COL5A2, COL5A3, COL7A1, COL8A1, COL8A2, COMMD7, COMP, COPS5, COPS7A, COPS7B, COQ9, CORO7, COX17, COX19, COX6B2, COX6C, COXFA4L2, CPAP, CPE, CPEB3, CPLX1, CPLX2, CPNE1, CPNE6, CPNE9, CPSF1, CPSF4, CPT1B, CPT1C, CPXM2, CRACR2A, CRAMP1, CREB3L1, CREBZF, CREG2, CRHR2, CRIP1, CRIP2, CRIPTO, CRLF1, CRMP1, CROCC, CRTC2, CRYBA2, CRYBB3, CRYGB, CRYGS, CSAD, CSDC2, CSF2, CSF2RA, CSF3R, CSNK1E, CSNK1G2, CSPG5, CST2, CST5, CST6, CT45A1, CT45A10, CT45A3, CTAGE4, CTBS, CTH, CTHRC1, CTNNAL1, CTSK, CTSZ, CTU1, CUZD1, CWC15, CXCL14, CXorf66, CYB5A, CYB5B, CYP17A1, CYP20A1, CYP27A1, CYP2B6, CYP2D6, CYP3A4, CYP46A1, CYSRT1, CYTH2, CYTH4, D2HGDH, DALRD3, DAZAP1, DBN1, DBNL, DCAF15, DCAF4, DCAF8, DCLK2, DCST1, DCST2, DDAH1, DDC, DDIAS, DDIT3, DDX39A, DDX39B, DDX4, DDX56, DEFB106B, DEFB124, DEGS1, DENND4B, DEPDC1, DEPDC1B, DFFB, DGAT1, DGAT2, DGKQ, DGKZ, DHFR2, DHH, DHRS7B, DHX34, DIAPH3, DIPK1B, DIPK1C, DIRAS2, DKK2, DLG4, DLGAP1, DLGAP3, DLGAP5, DLL4, DMBX1, DMGDH, DMRTA1, DMTF1, DNAH14, DNAH17, DNAH8, DNAJB6, DNAJC1, DNAJC2, DNAJC3, DNASE1, DNASE1L2, DNHD1, DNLZ, DNM1, DNMT3A, DNMT3B, DNMT3L, DNPEP, DOC2A, DOCK6, DOK1, DOK3, DOK5, DONSON, DOT1L, DPEP1, DPEP2, DPH7, DPP4, DPPA2, DPT, DRAP1, DRAXIN, DRD4, DRGX, DSCC1, DSN1, DTL, DUS3L, DUSP12, DUSP7, DUSP8, DUT, DVL1, DVL3, DXO, DYNC2I2, DYNLL1, DYNLT2B, DYNLT5, E2F1, E2F2, E2F8, E4F1, EBPL, ECEL1, ECSCR, EDA2R, EDARADD, EDN3, EED, EEIG1, EFNA2, EFNA3, EFR3B, EGF, EGFL7, EGFL8, EGR1, EGR3, EHD3, EHHADH, EIF4A1, EIF4EBP3, EIF5B, ELAC1, ELAVL4, ELK1, ELL, ELMOD3, ELN, ELOC, EMD, EME1, EME2, EML3, EMP2, ENG, ENGASE, ENO2, ENSA, ENTPD5, ENTR1, ENTREP3, ENY2, EPHA1, EPHX2, EPOR, EPS8L2, ERAS, ERCC6L, ESAM, ESM1, ESPL1, ESRRG, ETV1, EVA1B, EXD3, EXO1, EYA2, EZH2, F12, F2RL1, FA2H, FAAP100, FAAP20, FADS3, FAM107A, FAM131A, FAM131B, FAM13C, FAM167B, FAM170A, FAM171B, FAM181B, FAM193B, FAM209B, FAM20C, FAM217B, FAM219A, FAM227A, FAM227B, FAM229A, FAM236A, FAM241B, FAM24B, FAM3B, FAM3D, FAM43B, FAM50A, FAM78A, FAM89B, FANCA, FANCB, FANCC, FANCG, FAP, FASTK, FASTKD4, FBF1, FBRS, FBRSL1, FBXL16, FBXL19, FBXL4, FBXL6, FBXO16, FBXO25, FBXO43, FBXO44, FBXO6, FCER1G, FCGR1A, FCGR2A, FCGR2B, FCGR3A, FERMT1, FERMT3, FES, FETUB, FEV, FGD1, FGD2, FGF17, FGF18, FGF19, FGF20, FGF22, FHOD1, FIBIN, FIBP, FIMP1, FJX1, FKBP10, FKBP5, FLAD1, FLOT1, FLT4, FMNL1, FMNL3, FMO4, FMOD, FN1, FNBP4, FNDC1, FNDC7, FOLR2, FOS, FOSB, FOXD4L1, FOXH1, FOXI3, FOXM1, FOXO1, FOXO6, FOXS1, FPGS, FPR3, FREM2, FRS3, FRZB, FSCN1, FSCN2, FSCN3, FSD1, FSTL3, FUCA1, FUCA2, FUS, FXYD3, FXYD5, FXYD7, FYN, FZD5, GABARAP, GABBR1, GABRD, GAD1, GAL3ST4, GALM, GALNT12, GARS1, GAS2L3, GATD1, GCNA, GCNT2, GDAP1L1, GDF3, GDF9, GDI1, GDPD3, GEMIN8, GET4, GFER, GGN, GHDC, GIGYF1, GIMD1, GINS1, GIT1, GJA4, GJC3, GLB1L2, GLB1L3, GLI4, GLUD1, GMFG, GMNN, GNB1L, GNB3, GNE, GNG3, GNG8, GNLY, GNPNAT1, GOLGA7B, GOLGA8A, GOLGA8B, GOLM1, GOT2, GPBAR1, GPC1, GPC2, GPR137, GPR137C, GPR143, GPR153, GPR35, GPR61, GPR68, GPR83, GPRC5D, GPRIN1, GPS2, GPSM1, GPX4, GRAMD1A, GRAP, GREM1, GREP1, GRIA4, GRIK1, GRIN1, GRIN2D, GRIN3A, GRIPAP1, GRK1, GRK6, GRM2, GRM4, GRM5, GRM8, GRXCR2, GSC, GSDMB, GSX1, GTF2H4, GTF3C5, GTPBP2, GTPBP3, GTSE1, GUCA1B, GUK1, H2AX, H2AZ1, H2BC17, HABP4, HAGH, HAGHL, HAL, HAPLN3, HASPIN, HAUS5, HAUS7, HAUS8, HAVCR2, HCAR1, HCN2, HCN3, HCRTR1, HDAC10, HDAC11, HDAC7, HELLS, HEMK1, HERPUD1, HES4, HES5, HES6, HES7, HEXD, HEY1, HEYL, HGFAC, HHAT, HHEX, HIGD1B, HIKESHI, HINFP, HJURP, HK3, HKDC1, HLX, HMGB2, HMGCS2, HMGN5, HMMR, HMOX1, HNRNPA2B1, HNRNPAB, HNRNPH1, HOMER3, HOPX, HOXA2, HOXC4, HOXC5, HOXD9, HPCA, HPDL, HPRT1, HPX, HRAS, HROB, HSF1, HSFY2, HTR1F, HTR2B, HTR6, HTRA2, HTRA4, HUNK, IAH1, IDUA, IER5L, IFI27, IFI30, IFI44, IFITM3, IFNL2, IFNL3, IFRD1, IGFALS, IGFBP3, IGFBP7, IGFL1, IGFL4, IGLON5, IGSF1, IGSF5, IGSF6, IKBKB, IL11, IL2RA, IL3RA, IL40, ILF3, ILKAP, INHA, INHBA, INO80E, INPP4A, INPP5E, INTS11, INTS15, INTS6L, INTS8, IP6K3, IQCC, IQCN, IQGAP3, IRAK1, IRF3, IRF5, IRF7, IRF9, IRGM, ISG15, ISLR2, ISM1, ISYNA1, ITGA10, ITGA11, ITGA2B, ITGAX, ITGB1BP1, ITGBL1, ITIH1, ITIH3, ITIH4, IVD, JAG2, JPH4, JPT1, KAT2A, KBTBD11, KCNAB2, KCNAB3, KCNC3, KCNC4, KCND1, KCNG2, KCNH7, KCNIP1, KCNIP2, KCNK12, KCNK17, KCNK4, KCNK6, KCNK7, KCNK9, KCNMB3, KCNN1, KCNT1, KCP, KCTD13, KCTD14, KCTD15, KDELR3, KHDC4, KIAA0319L, KIF11, KIF13B, KIF14, KIF15, KIF17, KIF18A, KIF18B, KIF20A, KIF21B, KIF23, KIF26A, KIF2C, KIF3C, KIF4A, KIF5A, KIF7, KIFC1, KIFC2, KIR2DL1, KIR2DL3, KLC1, KLC2, KLC3, KLHDC8A, KLHDC9, KLHL17, KLHL32, KLK14, KMT2B, KMT5C, KNL1, KPNA2, KRABD3, KRT75, KY, L3MBTL1, LAIR1, LAMC3, LAMP5, LAPTM5, LAT, LBH, LBX2, LCE1A, LCN12, LCN2, LDB3, LDHD, LDLRAD1, LDLRAD4, LEAP2, LEFTY2, LEMD2, LENG8, LENG9, LGALS9, LHB, LHFPL5, LHFPL6, LHX2, LHX3, LHX4, LIFR, LIG1, LILRA2, LILRA4, LILRA6, LILRB2, LILRB3, LILRB4, LILRB5, LIMD2, LIME1, LIMK1, LIN37, LIN7B, LINGO3, LIPF, LIPH, LIX1, LKAAEAR1, LMBR1L, LMNB1, LMNB2, LMNTD2, LMO7, LMTK1, LOXL1, LOXL2, LOXL3, LPAR3, LPCAT1, LPIN3, LPL, LRCOL1, LRFN4, LRGUK, LRRC15, LRRC25, LRRC32, LRRC37A3, LRRC37B, LRRC56, LRRC73, LRRC75A, LRRC75B, LRRN2, LRSAM1, LRTM2, LRWD1, LSM5, LSM8, LSMEM1, LST1, LTB4R, LTBP3, LTC4S, LTO1, LUC7L, LUC7L2, LUC7L3, LY6G5B, LY6G6D, LY6G6F, LY86, LY96, LYG1, LYL1, LYSET, LYSMD1, LZTR1, LZTS1, LZTS2, MAB21L1, MACROH2A1, MAD2L1, MAD2L2, MAGEB17, MAGEE2, MAGOH, MALSU1, MAMDC4, MAN1C1, MAN2B2, MANSC4, MAP3K10, MAP3K11, MAP3K12, MAP3K6, MAP4K4, MAP6D1, MAPK11, MAPK12, MAPK15, MAPK8IP1, MAPK8IP2, MAPK8IP3, MAPRE3, MARCHF9, MARK3, MARK4, MARVELD3, MAST1, MATN3, MATN4, MB, MBD6, MBOAT7, MC1R, MCCC1, MCF2L2, MCM10, MCM7, MCPH1, MCRIP2, MCTP1, MDGA1, MDK, MDM4, MED27, MED30, MEF2B, MELK, MEN1, METRN, METRNL, METTL17, METTL22, METTL26, MEX3B, MFAP2, MFGE8, MFNG, MGAT3, MGAT4B, MGAT5B, MGP, MIB2, MICALL2, MIGA2, MIIP, MINDY1, MINDY4, MINPP1, MIS18A, MISFA, MITD1, MIX23, MKI67, MLN, MLXIPL, MLYCD, MMP11, MMP23B, MMP26, MMP3, MND1, MNMIP1, MOCS2, MOK, MOSPD3, MOV10, MPDU1, MPP3, MPP4, MPV17L, MRGBP, MRNIP, MROH6, MRPL22, MRPL38, MRPL53, MRPS21, MRPS25, MRRF, MS4A14, MS4A4A, MS4A4E, MS4A6A, MS4A7, MSANTD1, MSANTD2, MSANTD3, MSC, MSI1, MSL3, MSMB, MSR1, MSS51, MST1, MT1A, MT1B, MT1E, MT1F, MT1G, MT1H, MT1M, MT1X, MTA1, MTERF2, MTERF3, MTFR2, MTG1, MTG2, MTHFD1L, MTLN, MTMR14, MUC2, MUS81, MX1, MXD3, MXRA8, MYBL2, MYBPC1, MYCBPAP, MYCN, MYO15B, MYO18A, MYO19, MYO1F, MYO1H, MYO7B, MYOCD, MYPOP, MYT1, MZF1, NAA40, NAAA, NABP2, NADSYN1, NAGK, NAGLU, NALCN, NANOS3, NANS, NAP1L1, NAP1L5, NARF, NASP, NAT1, NAT14, NAT16, NBEAL2, NBPF11, NBPF4, NCAPD3, NCAPG, NCAPG2, NCAPH, NCF1, NCF2, NCF4, NDOR1, NDST2, NDUFA10, NDUFAF5, NDUFAF6, NDUFAF7, NDUFB2, NDUFV1, NEIL1, NEIL3, NEK2, NELFB, NETO1, NFAM1, NFIA, NFKBID, NGF, NHLH1, NIBAN1, NICOL1, NKAIN4, NLGN2, NME3, NME8, NMU, NOL12, NOP16, NOS3, NOTCH3, NOTCH4, NOVA2, NOX4, NOXA1, NPEPL1, NPHP3, NPHP4, NPIPA1, NPIPA9, NPIPB3, NPIPB5, NPL, NPRL3, NQO1, NR2C1, NR2C2AP, NRBP2, NRF1, NRG2, NRGN, NRSN1, NSD2, NSG2, NSMF, NTM, NTN5, NUCB1, NUDT1, NUDT12, NUDT15, NUDT7, NUF2, NUP42, NUP85, NUSAP1, NUTM2F, NVL, OAF, OASL, OBSL1, ODF2, OGFR, OGG1, OGT, OIP5, OLFML2B, OLR1, OPN1MW, OR13J1, OR1Q1, OR2B6, OR51E2, OR51F2, OR51S1, OR51T1, OR5K3, ORAI2, ORC1, ORC6, OSCAR, OTOF, OTOG, OTOP3, OTULINL, OVOL1, OXTR, P2RY11, P2RY6, P3H1, PABPC1L, PABPN1, PACS2, PACSIN1, PAFAH2, PAGE4, PAH, PALD1, PALS1, PAM16, PANX2, PAQR6, PARM1, PARP11, PARP2, PARPBP, PARVG, PAX9, PAXX, PBK, PBX4, PCBP4, PCCA, PCDH12, PCDHGA5, PCDHGB2, PCED1A, PCED1B, PCGF1, PCGF2, PCLAF, PCNT, PCNX3, PCSK1N, PCSK4, PCYOX1, PDAP1, PDCD5, PDE1B, PDE4C, PDE4D, PDE6D, PDE6G, PDE6H, PDGFB, PDIA2, PDLIM2, PDRG1, PDZD4, PDZD7, PEBP4, PECAM1, PELI3, PERM1, PFDN2, PFDN4, PFDN6, PFN4, PGAP3, PGGHG, PGM5, PGP, PGS1, PHAF1, PHC2, PHKG2, PHYHD1, PHYKPL, PI4KB, PIDD1, PIERCE1, PIF1, PIGL, PIGV, PIK3R5, PILRA, PILRB, PIMREG, PIP5KL1, PIR, PITPNC1, PITPNM1, PIWIL4, PJVK, PKDCC, PKLR, PKMYT1, PKN3, PKP3, PLA2G2C, PLA2G4F, PLAAT3, PLAAT5, PLCB2, PLCB3, PLCG1, PLD4, PLEK2, PLEKHD1, PLEKHH3, PLEKHJ1, PLEKHM2, PLEKHN1, PLGLB1, PLIN1, PLK1, PLK4, PLOD3, PLPP4, PLPPR2, PLSCR3, PLXDC1, PLXNA1, PLXNA3, PLXNB1, PLXND1, PMPCA, PNMA3, PNMA6A, PNMA6F, PNN, PNPLA1, PNPLA6, POC1A, PODNL1, POFUT3, POLA2, POLD1, POLG2, POLM, POLQ, POLR2H, POLR2L, POLRMT, POMT2, POP7, POPDC1, PORCN, POSTN, POTEH, PPFIA2, PPM1M, PPOX, PPP1R14B, PPP1R1A, PPP1R26, PPP1R35, PPP1R3F, PPP1R9B, PPP2R3B, PPP2R5B, PPP3R2, PPP4C, PQBP1, PRAF2, PRAM1, PRAME, PRAP1, PRC1, PRCC, PRDM12, PRDX4, PRELID1, PRELID3A, PRG4, PRICKLE4, PRKAG2, PRKN, PRKRIP1, PRND, PROCA1, PROK1, PROSER2, PROZ, PRPF3, PRPF31, PRR11, PRR14, PRR22, PRR3, PRR7, PRRG4, PRRT2, PRSS27, PRSS53, PRXL2A, PSD, PSG4, PSG9, PSMA7, PSMB4, PSMD4, PSME2, PSMG3, PSRC1, PSTPIP1, PSTPIP2, PTCH2, PTER, PTGDR2, PTGER1, PTGES2, PTGIR, PTH2, PTK6, PTMA, PTN, PTPRN2, PTRH1, PTTG1, PUS1, PUSL1, PWWP3A, PYGB, PYGM, QSOX2, QTRT1, RAB11FIP3, RAB24, RAB26, RAB27B, RAB3C, RAB3IL1, RAB6B, RAB9B, RABL2A, RAC3, RACGAP1, RAD51, RAD54L, RAD9A, RADIL, RALGDS, RALY, RANBP17, RAPGEF4, RASAL3, RASL10A, RASSF1, RASSF4, RBCK1, RBFOX3, RBIS, RBM10, RBM17, RBM39, RBM44, RBM5, RBM6, RBP3, RBP7, RCC1L, RCC2, RCE1, RCN3, RDH11, RDM1, RECQL4, REG4, RELL2, RELT, REM1, REM2, REPIN1, REXO2, REXO4, RFC2, RFC4, RFC5, RFTN1, RFX1, RGL2, RGS11, RGS19, RGS3, RGS5, RHBDF1, RHBDF2, RHBDL1, RHEB, RHEBL1, RHOC, RHOF, RHOT2, RHPN1, RIBC2, RINL, RIPPLY3, RMI2, RNASE1, RNASE2, RNASE6, RNASEH2A, RNASEH2C, RNF149, RNF180, RNF185, RNF207, RNF208, RNF223, RNF224, RNFT2, RNPC3, ROM1, ROMO1, RP9, RPE65, RPL26L1, RPP21, RPS27, RPS6KL1, RPUSD1, RRAGD, RRM2, RRP9, RSAD2, RSKR, RSPH10B, RSPH10B2, RSPO2, RSRP1, RTBDN, RTEL1, RTN4R, RUMY1, RUMY2, RUMY3, RUMY4, RUNDC3A, RUSC1, RYR2, SAC3D1, SACK1D, SACK1H, SALL4, SAMD1, SAP25, SARAF, SARDH, SART1, SAXO4, SBK1, SCARF1, SCART1, SCML1, SCN1B, SCN8A, SCNM1, SCNN1D, SCP2, SCRIB, SCRT1, SCRT2, SCX, SCYL1, SDS, SEC14L4, SEC14L5, SEC31B, SEC61A2, SEM1, SEMA3A, SEMA4F, SEMA5B, SEMA6B, SEMA6C, SENP8, SEPTIN4, SEPTIN5, SEPTIN6, SERPINA10, SERPINB5, SERPINE2, SERPINH1, SERPINI1, SETD4, SEZ6, SF3B2, SFI1, SFRP2, SFRP4, SFSWAP, SFTPA2, SGCG, SGK2, SGO1, SGSM2, SH2B1, SH2B2, SH2B3, SH2D3C, SH2D5, SH3BGRL2, SH3BP2, SH3GL1, SH3GLB2, SH3RF2, SHANK3, SHC2, SHCBP1, SHFL, SHISA3, SIAE, SIAH3, SIGIRR, SIGLEC1, SIGLEC10, SIGLEC8, SIGLEC9, SIPA1, SIRT7, SIVA1, SKA1, SKA3, SKOR1, SLC12A5, SLC12A7, SLC13A3, SLC15A2, SLC15A3, SLC16A3, SLC16A9, SLC17A9, SLC18A1, SLC1A5, SLC20A1, SLC22A10, SLC22A14, SLC22A3, SLC23A1, SLC23A3, SLC24A2, SLC25A14, SLC25A20, SLC25A21, SLC25A22, SLC25A27, SLC25A29, SLC25A31, SLC25A34, SLC25A45, SLC26A11, SLC26A6, SLC26A8, SLC29A2, SLC2A12, SLC2A4, SLC2A5, SLC2A6, SLC2A8, SLC34A3, SLC35E4, SLC38A5, SLC38A6, SLC39A13, SLC39A5, SLC43A1, SLC4A8, SLC5A11, SLC5A6, SLC5A8, SLC6A1, SLC6A14, SLC6A20, SLC6A8, SLC75A1, SLC7A4, SLC7A7, SLC7A8, SLC7A9, SLC9A3, SLC9A5, SLC9B1, SLCO2B1, SLX1B, SMAD4, SMC1B, SMCO2, SMIM15, SMIM17, SMIM23, SMIM29, SMKR1, SMPDL3A, SNAPC4, SNCB, SNORC, SNRNP70, SNRPA1, SNRPE, SNRPF, SNX15, SNX22, SOCS2, SOWAHD, SOX12, SOX8, SPAAR, SPACA6, SPACDR, SPAG1, SPAG4, SPAG5, SPARC, SPART, SPATA18, SPATA25, SPATA31D4, SPATC1, SPC24, SPC25, SPCS3, SPDL1, SPDYE5, SPDYE6, SPHK1, SPI1, SPINDOC, SPIRE2, SPMIP1, SPNS1, SPNS2, SPOCD1, SPOCK2, SPP1, SPPL2B, SPRED3, SPRN, SPRR2F, SPRY3, SPSB1, SPSB3, SPTBN5, SQOR, SRARP, SRCIN1, SRD5A2, SREK1IP1, SRGAP2, SRI, SRM, SRPX, SRPX2, SRRT, SS18L2, SSBP1, SSBP4, SSR1, SSTR1, ST6GALNAC1, ST6GALNAC6, STAB1, STAC, STARD3NL, STC2, STK11IP, STK25, STK36, STMN1, STMN2, STMN3, STMN4, STPG3, STRA6, STX10, STX16, STX1A, STX1B, STX3, STX4, STXBP6, STYK1, SUGP1, SULF1, SULT1E1, SUN1, SUPV3L1, SURF2, SUSD2, SUV39H1, SVOP, SYCE2, SYDE2, SYN1, SYNGR3, SYNGR4, SYP, SYT5, SYTL5, TAC1, TACC3, TACR2, TAF11, TAF1D, TAFA3, TAOK2, TAOK3, TARBP1, TAS1R3, TATDN2, TBC1D10B, TBC1D10C, TBC1D26, TBC1D31, TBC1D3B, TBC1D3L, TBCB, TBKBP1, TCEA2, TCF15, TCF19, TCOF1, TDRD10, TEDC1, TEDC2, TELO2, TENT4A, TENT5B, TENT5D, TEPSIN, TEX19, TEX22, TFAP2E, TFE3, TFR2, TGFB1, TGM3, THBS2, THBS3, THEM4, THEMIS2, THOC1, THOC6, THUMPD2, THY1, TIA1, TICRR, TIFA, TIGD1, TIGD3, TIGD5, TIGD6, TIMD4, TIMM10, TIMM44, TINCR, TJAP1, TK1, TLCD3B, TLE6, TLX1, TMA7, TMC6, TMCC2, TMEFF1, TMEM121, TMEM121B, TMEM129, TMEM130, TMEM132A, TMEM132E, TMEM144, TMEM145, TMEM150A, TMEM150B, TMEM151A, TMEM151B, TMEM163, TMEM179, TMEM182, TMEM183A, TMEM184B, TMEM191C, TMEM198, TMEM230, TMEM232, TMEM234, TMEM240, TMEM242, TMEM250, TMEM252, TMEM255B, TMEM31, TMEM35A, TMEM52B, TMEM59L, TMEM65, TMEM81, TMEM86B, TMEM91, TMEM98, TMIGD3, TMPRSS5, TMSB10, TMT1A, TNFRSF18, TNFRSF25, TNFRSF4, TNFSF18, TNK2, TNPO2, TNR, TONSL, TOP2A, TOP6BL, TOR3A, TOR4A, TP53, TPD52L1, TPRN, TPT1, TPX2, TRAF2, TRAIP, TRAPPC12, TRAPPC14, TREM2, TREML1, TRIM14, TRIM40, TRIM41, TRIM45, TRIM46, TRIM52, TRIM65, TRIM67, TRIM73, TRIM74, TRIP13, TRMT1, TRMT112, TRMT2A, TRMU, TROAP, TRPM1, TRPM5, TSC2, TSEN54, TSLIG1, TSNARE1, TSPAN1, TSPAN16, TSPAN17, TSPAN32, TSPAN4, TSPAN6, TTC13, TTC21A, TTC38, TTC39A, TTK, TTLL3, TTLL6, TTYH3, TUBB3, TUBGCP6, TWF2, TWIST1, TYMP, TYMS, TYROBP, U2AF1L4, UAP1L1, UBAC1, UBALD2, UBAP1L, UBE2C, UBE2D2, UBE2I, UBE2J1, UBE2J2, UBE2M, UBE2Q1, UBE2S, UBE2T, UBXN10, UBXN11, UCK1, UCKL1, UCN, UCP3, UFD1, UFSP1, UHRF1, UIMC1, ULBP1, ULK1, ULK3, UNC119, UNC13A, UNC13D, UNC5CL, UPP1, UQCC4, UQCC5, UQCC6, UQCRH, UQCRHL, URM1, USF1, USF2, USH1C, USHBP1, USP20, USP35, USP43, UVSSA, VARS2, VASH1, VASN, VAV2, VAX2, VCAN, VCPKMT, VENTX, VGF, VGLL3, VIT, VMO1, VPREB1, VPS36, VPS72, VSIG2, VSIG4, VWA5B1, VWA5B2, VWF, WAS, WDR27, WDR5, WDR62, WDR74, WDR90, WDR97, WFIKKN1, WHRN, WIZ, WLS, WNT10B, WRAP73, WSB1, XKR7, XPO6, XRCC2, XRCC3, YBX2, YIPF1, YJEFN3, YJU2B, YKT6, YPEL4, ZAP70, ZBTB17, ZBTB46, ZBTB8B, ZDHHC11B, ZDHHC22, ZDHHC8, ZFP41, ZFTA, ZFTRAF1, ZFYVE28, ZG16B, ZGLP1, ZGPAT, ZGRF1, ZHX3, ZMIZ2, ZMYND12, ZMYND15, ZMYND19, ZNF117, ZNF133, ZNF169, ZNF211, ZNF212, ZNF224, ZNF226, ZNF250, ZNF251, ZNF26, ZNF263, ZNF266, ZNF268, ZNF282, ZNF3, ZNF316, ZNF335, ZNF337, ZNF346, ZNF354A, ZNF354B, ZNF367, ZNF394, ZNF418, ZNF419, ZNF429, ZNF467, ZNF48, ZNF497, ZNF500, ZNF513, ZNF514, ZNF517, ZNF530, ZNF580, ZNF598, ZNF655, ZNF667, ZNF692, ZNF695, ZNF7, ZNF700, ZNF706, ZNF707, ZNF726, ZNF732, ZNF76, ZNF764, ZNF768, ZNF771, ZNF783, ZNF787, ZNF813, ZNF83, ZNF862, ZNF865, ZNG1E, ZNG1F, ZPBP, ZRSR2, ZSCAN1, ZSWIM4

Column: thnov15p5572s2.xlsx-Table_S2-Supplementary_Table_2_Univariate_Cox_regression_analysis_for_screening_prognostic_genes_in_GSE116918
Genes (420): AANAT, ACACA, ACAD8, ACADL, ACHE, ACOD1, ACP3, ACSS2, ACTN4, ADAMTS6, ADGRL2, ADIRF, ADORA3, ADPGK, ADRA2C, AFF3, AFF4, AKAP7, ALDH2, ALOX5AP, ALYREF, AMD1, ANGEL2, ANGPTL6, ANLN, ANO4, ANO7, AP2A2, APOBEC3A, APOC3, APOE, ARG1, ARHGAP30, ARHGAP6, ARL14, ARL6IP6, ASPM, ASPN, ATP7A, AUH, AZGP1, BACE1, BCAS1, BEND4, BET1L, BGN, BLTP3B, C3, CACNG4, CADM4, CAPN2, CCDC125, CCDC68, CCL5, CCN2, CCNH, CD38, CDC20, CDC42EP2, CDKN2B, CENPF, CEP250, CEP290, CEP55, CES4A, CHRNA2, CHTF18, CIBAR1, CMAS, CMTR2, CNDP2, COL1A1, COL3A1, COL4A6, COL6A3, COL8A1, COL9A2, COMP, CPE, CPEB3, CPXM2, CTHRC1, CTNNBIP1, CTSD, CXCL14, DCSTAMP, DCUN1D3, DDOST, DDX24, DMPK, DMXL1, DOCK1, DOK2, DOK5, DPEP1, DPY19L2, DSE, DYNLRB2, EBNA1BP2, EBPL, ECHDC2, EDA, EFCAB12, EIF3A, ELAC1, ELK4, ELL2, EMID1, ENTPD1, ENTREP1, EPHX1, EPHX2, EPPK1, ERLEC1, ETV1, EXO1, EXOC3L1, FAAH, FAM114A1, FAM120AOS, FAM131B, FAM135A, FAM13C, FAM193B, FAM47E, FAP, FBXL19, FCER1G, FCGR2B, FCGR2C, FCGR3A, FGFR2, FGFR3, FIBP, FN1, FRY, FUT4, FZD5, GAS2L3, GCNT2, GJC3, GK5, GLB1L2, GLB1L3, GLI1, GLIPR2, GNE, GPRIN3, GRAMD2B, GRID1, GSDME, GSPT2, GSTM1, GSTT1, H2BC12L, H3C4, HCAR2, HCST, HES6, HIF1AN, HLF, HOPX, HOXA10, HOXA13, HOXB3, HYCC1, IFI30, IGF1, IGFBP3, IGSF8, IL17RB, IL21R, IL3RA, IQGAP3, IRX4, ITFG2, ITGB6, ITPRIPL2, JAM3, KANK1, KAT2A, KCNB1, KCNK1, KCTD14, KDM4A, KEL, KIAA1210, KIF20A, KLHL23, KLHL5, KLK3, KLK4, KRT15, KRT5, LAMC3, LAPTM5, LDB3, LHX1, LILRB4, LIX1, LMO7, LONRF1, LOX, LPAR3, LRAT, LRP6, LRRC26, LRRC32, LRRC8C, LSS, LTBP2, LY6K, LYPD1, LYZ, M1AP, MBTPS1, MCFD2, MERTK, MESP1, MFSD8, MGST1, MIER3, MMP2, MPL, MS4A2, MSMB, MSR1, MT1F, MT1G, MT1X, MTOR, MYH3, MYO5C, NAA40, NAPRT, NARS2, NCAPD3, NDUFAF1, NHERF2, NKPD1, NOX4, NPL, NRBP2, NRG2, NRG3, NTM, OLIG1, OLR1, OSBPL9, OSCAR, OTUD7B, PAK1, PAK1IP1, PARP11, PARP6, PCDH18, PGM2L1, PHYHD1, PHYHIPL, PI15, PIK3CA, PKNOX2, PLEKHM2, PLLP, PLOD2, PLPP5, PLXDC2, PMP22, PMS1, PNKD, PODXL, POMGNT1, POPDC1, POSTN, POTEG, POTEI, POTEM, PPIP5K1, PPP2CB, PPP2R2A, PPP4C, PRIM2, PRPF8, PRR4, PRRG4, PSMB4, PTN, PTPN4, RAB13, RAB3A, RALBP1, RANBP3, RASD2, RBCK1, RBFOX3, RBM41, RCN3, RDH11, RDH8, RETN, RHPN1, RIC3, RLN1, RNF112, RPS6KC1, RRM2, RSL24D1, RUNDC1, RXYLT1, RYR3, S100Z, SANBR, SASH3, SCMH1, SELPLG, SFI1, SFRP2, SFRP4, SFXN3, SH3BGRL2, SH3BP4, SH3RF2, SKAP1, SLAMF7, SLC11A2, SLC15A2, SLC25A45, SLC26A4, SLC2A12, SLC30A4, SLC41A2, SLC45A3, SLC4A4, SLC52A3, SLC6A6, SLCO4A1, SMIM3, SNAPC2, SNX25, SORBS2, SORD, SPARC, SPOCD1, SRD5A2, SRGAP2, SRPX, SRRD, SRSF5, SS18, STEAP1, STRA6, STUB1, SULF1, SUPT3H, SV2C, SYNJ1, SYNM, SYT15, SYTL1, TAS2R8, TBR1, TBX3, TEX264, TFCP2L1, TFIP11, THBS1, THBS2, THBS4, THUMPD1, TIMP1, TM4SF20, TMED5, TMED8, TMEM106C, TMEM117, TMEM120A, TMEM138, TMEM158, TMEM170A, TMEM200A, TMEM220, TMEM86B, TMEM9B, TMSB4Y, TNFRSF1B, TREM2, TREML1, TRMT6, TRNAU1AP, TSPAN12, TSPAN2, TTC27, TUB, TYW1, UACA, UBE2C, UQCC2, UQCRQ, UTP11, UTP3, VAV2, VCAN, VCP, VDR, VGLL3, VMP1, VPS26A, VPS36, VSTM2A, VSTM2L, WBP11, WDR43, ZBED2, ZBED8L, ZCCHC12, ZFP37, ZNF154, ZNF232, ZNF382, ZNF782
